Gene lists read by software from the paper's tables and supplementary files (Rummagene). Names were converted to human gene symbols, whatever the organism studied; row order is not kept.

Genes (8): MUC1 CAV2 EGFR MIB1 KRT14 TP53 ERBB2 CAV1
Column: 1471-2407-8-28.nxml--Unnamed_0
Caption: of the markers only for the infiltrating ductal cases, i.e. 86 IBC cases and **3**  Immunohistochemical comparison of the different markers used in the two seriesERPRERBB2EGFRCK5/6CK14P-cadherinP53MUC1CAV1CAV2MIB1

Paper: PMC2267802
